Gene lists read by software from the paper's tables and supplementary files (Rummagene). Names were converted to human gene symbols, whatever the organism studied; row order is not kept.

Genes (14): ABCC8 APPL1 BLK CEL GCK HNF1A HNF1B HNF4A INS KCNJ11 KLF11 NEUROD1 PAX4 PDX1
Column: ijms-22-07553.nxml--Gene_Symbol
Caption: β-cell function [10,13]. Currently, 14 MODY subtypes caused by mutations in 14 different genes (**Table 1**)  Current MODY subtypes—gene function, clinical manifestation and complicationsHNF1AGCKHNF4AHNF1BPDX1NEUROD1KLF11CELPAX4INSBLKABCC8KCNJ11APPL1

Paper: PMC8303136
